Gene lists read by software from the paper's tables and supplementary files (Rummagene). Names were converted to human gene symbols, whatever the organism studied; row order is not kept.

Genes (9): TCF7L2, CDKAL1, CREB5, GULP1, CCDC33, PRDM6, ZNF239, KCNJ6, FTO
Column: v2.xml-Table_5-Geneb

Genes (11): CLEC16A, ERBB3, ADAD1, ST6GALNAC5, ADAM29, HLA-DQA1, HLA-DQB1, CUX2, NAA25, SYNGAP1, ALDH2
Column: v2.xml-Table_6-Geneb

Paper: PMC3025714
